Paper: PMC10944965
Gene lists read by software from the paper's tables and supplementary files (Rummagene). Names were converted to human gene symbols, whatever the organism studied; row order is not kept.

Column: fbinf-04-1306244.nxml-TABLE_4-Gene
Genes (13): CPLX2, CPT1A, EIF5A2, ELOVL2, FHL2, GATA3, HAS3, MMP15, RPA2, SHROOM3, SLC9A3, SLIT3, SYNGR3

Column: Table15.XLSX-Whole_Blood-UCSC_RefGene_Name
Genes (58): BMI1, CAPZB, CCDC102B, CDH3, CHGA, CHMP4C, CLIC6, CNPPD1, COMMD3, ELOVL2, ESD, FIGN, GLI3, GMIP, GPR176, GPR62, IGSF21, IGSF9B, IRAK2, IRS2, KCNJ8, KLF14, KLHL35, L3MBTL4, LIX1L, LOXL4, NANOS3, NETO2, NEURL1B, NRARP, OTUD7A, PCYOX1, PDCD1LG2, PSTPIP2, RAB3B, RFTN1, RPA2, SAAL1, SGSH, SNED1, SSRP1, SST, SYT8, TEAD1, TEKTL1, TGIF2, TMEM181, TOP1, TRIM59, TROAP, XKR6, YJEFN3, ZDHHC1, ZDHHC18, ZDHHC22, ZIC1, ZNF875, ZP2
